Paper: PMC11117596
Gene lists read by software from the paper's tables and supplementary files (Rummagene). Names were converted to human gene symbols, whatever the organism studied; row order is not kept.

Column: biology-13-00298.nxml-Table_1-Gene
Genes (5): GJD2, GJB1, GJC3, GJA1, GJB2

Column: biology-13-00298.nxml-Table_2-β
Genes (7): GJA8, GJB1, GJB2, GJA3, GJA1, GJC3, GJD2
